Source: Rummagene, which extracts columns of genes from supplementary tables. Genes are given as human symbols even where the study used another organism, and not in the table's order.

Genes (277): ACP5 ACTB ACTG1 AHSA1 ALOX5AP ANKRD28 ANXA1 APOLD1 AREG ARID5B ARPC1B ATOX1 ATP1B3 BAG3 BATF BCAS2 BIRC3 C1orf162 CACYBP CALM3 CARD16 CCL20 CCL4 CCL5 CCND2 CCR6 CCR7 CD177 CD27 CD40LG CD55 CD69 CD7 CD70 CD74 CD79B CD81 CD83 CDV3 CEMIP2 CGA CHMP1B CHORDC1 CLEC2B CLEC7A CORO1A CORO1B COX17 CRADD CREM CRIP1 CST7 CTLA4 CTSC CUL9 CXCL13 CXCR6 CYCS DDIT4 DEDD2 DNAJA1 DNAJA4 DNAJB1 DNAJB4 DNPH1 DOK2 DUSP2 DUSP4 DUSP5 EFHD2 ENO1 ENTPD1 EPSTI1 ERN1 FABP5 FAM107B FANK1 FKBP4 FKBP5 FOS FOSB FOSL2 FOXP3 FTH1 GADD45A GADD45B GAPDH GBP2 GBP5 GCNT1 GIMAP4 GIMAP7 GK GLCCI1 GLRX GNA15 GNAI2 GNAS GNG8 GNLY GPR171 GPR183 GPX1 GZMA GZMB H1-10 H2AZ1 H4C3 HACD1 HES4 HLA-DMA HLA-DPA1 HLA-DPB1 HLA-DQA1 HLA-DQB1 HLA-DRA HLA-DRB1 HLA-DRB5 HNRNPU HOPX HPGD HS3ST3B1 HSP90AA1 HSP90AB1 HSPA1A HSPA1B HSPA5 HSPA6 HSPA8 HSPB1 HSPD1 HSPE1 HSPH1 HTATIP2 ICA1 ICOS ID2 ID3 IER5 IFI6 IFITM1 IFNG IKZF2 IKZF4 IL17A IL1R1 IL1R2 IL22 IL2RA IL32 IL7R ISG15 ITM2A JCHAIN JUN JUND KDM6B KLF2 KLRB1 LAIR2 LAYN LDHA LGALS1 LMNA LPAR6 LTB MAF MAGEH1 MALT1 MAST4 MBD2 METRNL MRPL18 MT-ATP6 MT-CO1 MT-CO2 MT-CO3 MT-ND3 MT2A MXD4 MYADM NAMPT NEU1 NFKBIA NINJ1 NMB NR4A1 NR4A2 OPRM1 PFN1 PGAP1 PHLDA1 PIM2 PIM3 PKM PLAC8 PLIN2 PMAIP1 PMCH PPP1R15A PRDM1 PTTG1 RAB11FIP1 RAB33A RBPJ REL RGCC RGS1 RGS2 RHOB RNF19A RPL37 RPL7A RPS12 RPS21 RPS23 RPS26 RPS27L RPS29 RPS4Y1 RPS8 RTKN2 RUNX3 S100A4 S100A6 SAT1 SERPINB9 SERPINH1 SESN1 SH2D1A SIRAL2 SIT1 SLAMF1 SLC5A3 SMAP2 SOD2 SOX4 SPRY1 STAM STX11 SYNGR2 TAF10 TAGAP TBC1D4 TIGIT TMEM238 TMIGD2 TMSB10 TNF TNFAIP3 TNFRSF18 TNFRSF1B TNFRSF4 TNFRSF9 TOX2 TPT1 TUBB4B TXN TXNIP TYMP UBALD2 UBB UBC UBE2M UBE2S UCP2 UGP2 VIM ZBTB32 ZC2HC1A ZC3H12D ZFAND2A ZFP36 ZFP36L1 ZNF331 ZNF765 ZNRF1
Column: Table_2.xlsx-Table_S2-Unnamed_3
Caption: and hierarchical clustering to identify genes enriched across states ( Figures 4B, C ; **Supplementary Table 2**)  The key genes enriched in each stage of CD4+ and CD8+ T cell pseudotime analysis  Click here for additional data file

Genes (284): ACP5 ACTB ACTG1 AHI1 AHSA1 ALOX5AP ANXA1 AREG ARPC1B ASPM ATF3 ATP1B3 AURKB B3GNT7 BAG3 BATF BIRC3 BIRC5 BTG2 CACYBP CCL20 CCL3 CCL3L3 CCL4 CCL4L2 CCL5 CCNB2 CD160 CD27 CD63 CD69 CD7 CD74 CD81 CD83 CD8A CD8B CDK1 CDKN3 CDV3 CEBPD CEMIP2 CENPF CENPM CHMP1B CHN1 CHORDC1 CKLF CKS1B CLEC2B CLIC3 CMC1 CORO1A COTL1 CREM CRIP1 CSF2 CST7 CTLA4 CTSW CXCL13 CXCR6 CYCS DDIT4 DEK DNAJA1 DNAJA4 DNAJB1 DNAJB4 DNPH1 DOK2 DUSP1 DUSP2 DUSP4 DUSP5 DUT ELL2 ENO1 ENTPD1 EOMES ERN1 FABP5 FCER1G FCGR3A FGFBP2 FKBP4 FOS FOSB FOSL2 FTH1 GADD45B GAPDH GIMAP4 GIMAP7 GNAI2 GNAS GNLY GPR183 GZMA GZMB GZMH GZMK H1-10 H2AZ1 H2AZ2 H4C3 HAVCR2 HES4 HLA-DPA1 HLA-DPB1 HLA-DQA1 HLA-DQB1 HLA-DRA HLA-DRB1 HLA-DRB5 HMGB1 HMGB2 HMGN2 HOPX HSP90AA1 HSP90AB1 HSPA1A HSPA1B HSPA6 HSPA8 HSPB1 HSPD1 HSPE1 HSPH1 ICOS ID2 ID3 IER2 IER5 IER5L IFITM1 IFNG IL17A IL32 IL7R INTS6 ISG15 ITGA1 ITM2A JCHAIN JPT1 JUNB JUND KDM6B KIR2DL4 KLF2 KLRB1 KLRC1 KLRC2 KLRD1 KLRF1 KLRG1 KRT81 KRT86 LAG3 LAIR2 LAT2 LAYN LDHA LDLRAD4 LGALS1 LMNA LST1 LTB LYAR MAD2L1 MAF MAFF MATK METRNL MKI67 MRPL18 MT-ATP6 MT-CO1 MT-CO2 MT-CO3 MT-ND3 MT2A MYADM MYBL1 NAMPT NDFIP2 NEU1 NFKB1 NFKBIA NFKBIZ NKG7 NR4A1 NR4A2 NR4A3 NUSAP1 PCLAF PCNA PDE4A PFN1 PGAM1 PHLDA1 PIK3R1 PKM PLAC8 PLPP1 PMAIP1 PPIA PPP1R14B PPP1R15A PRDM1 PRF1 PTTG1 RAN RANBP1 RBPJ REL RGCC RGS1 RGS2 RHOB RNF19A RPL37 RPS12 RPS21 RPS23 RPS26 RPS29 RPS4Y1 RRM2 RUNX3 S100A4 SAT1 SCX SERPINB9 SERPINH1 SET SIT1 SLC16A3 SLC7A5 SMC4 SNX9 SOX4 SPON2 SPRY1 STMN1 TAGAP TIGIT TK1 TMEM238 TMIGD2 TMPO TMSB10 TNFAIP3 TNFRSF18 TNFRSF4 TNFRSF9 TNFSF9 TOP2A TPI1 TPT1 TPX2 TUBA1B TUBA4A TUBB TUBB4B TXK TXNIP TYMS TYROBP UBB UBC UBE2C UBE2M UBE2S VIM XCL1 XCL2 ZFAND2A ZFP36 ZFP36L1 ZNF331 ZNF683 ZWINT
Column: Table_2.xlsx-Table_S2-Unnamed_8

Genes (9): B2M CCL3 CD24 CD86 HBEGF IL1B LGALS9 RPS19 SPP1
Column: Table_3.xlsx-Table_S3-Unnamed_1
Caption: across tumor and immune cells were dramatically increased in KRAS/TP53 dual mutant tumors ( **Supplementary Table 3**)  The global and functional cell-cell communication intensity in colorectal cancers  Click here for additional data file

Genes (10): C5AR1 CCR1 CD3D CD44 CD9 CTLA4 HAVCR2 IL1R2 IL1RAP SIGLEC10
Column: Table_3.xlsx-Table_S3-Unnamed_2

Genes (6): B2M CCL5 CD24 CD40LG HBEGF SPP1
Column: Table_3.xlsx-Table_S3-Unnamed_17

Genes (6): CD3D CD44 CD9 ITGB2 SDC4 SIGLEC10
Column: Table_3.xlsx-Table_S3-Unnamed_18

Genes (8): B2M CCL5 CCN2 CD24 CD40LG CXCL13 HBEGF SPP1
Column: Table_3.xlsx-Table_S3-Unnamed_25

Genes (7): CD3D CD44 CD9 CXCR3 ITGB2 SDC4 SIGLEC10
Column: Table_3.xlsx-Table_S3-Unnamed_26

Paper: PMC9510840
